Gene lists read by software from the paper's tables and supplementary files (Rummagene). Names were converted to human gene symbols, whatever the organism studied; row order is not kept.

Genes (44): WFDC2 LRIG1 EGFR KRT20 FOXQ1 SEMG1 MUC6 IL33 HPGD CXCL5 CD44 ZIC5 CLDN8 HNRNPUL2 TET3 CCL5 EGR1 EIF2AK1 ZIC2 NKX2-2 LGR5 UCP2 FSCN1 TRNP1 MYC VIL1 SRSF4 ERBB4 FST CEBPA MMP7 ZDHHC20 CHGA SOX9 LYZ RNF10 CTNNA2 CRYBA2 PTGS2 FOSL1 IGF1R AXIN2 MUC2 IRS1
Column: 10689_2024_370_MOESM4_ESM.xls-SupplementalTable1-Gene_Symbol; 10689_2024_370_MOESM5_ESM.xls-SupplementalTable2-Gene

Paper: PMC11512843
